Paper: PMC12432657
Source: Rummagene, which extracts columns of genes from supplementary tables. Genes are given as human symbols even where the study used another organism, and not in the table's order.

Column: tlcr-14-08-3054-supplementary.pdf-3-Nearest_gene
Genes (25): ADCY5 ANK1 ANKH APOC1 BPTF CDKAL1 FTO H4C8 HAUS6 HNF1B HNF4A IDE IGF2BP2 JADE2 JAZF1 KCNQ1 NFAT5 NOTCH2 NRXN3 PTGFRN RCCD1 TCF7L2 THADA WFS1 ZMIZ1

Column: tlcr-14-08-3054-supplementary.pdf-6-Unnamed_1
Genes (57): ADCY5 ANKH APOC1 APOE BPTF C17orf58 CD101 CDC123 CDKAL1 CDKN2A CDKN2B CPEB3 EML2 FTO GIPR H1-3 H1-4 H2AC7 H2BC5 H3C4 H4C8 HAUS6 HHEX HNF4A IDE IGF2BP2 JADE2 JAZF1 KCNQ1 KIF11 KPNA2 MARCHF5 MTNR1B NECTIN2 NFAT5 NOB1 NQO1 NRXN3 NUDT5 PLIN2 PPP2R2C PRC1 PROX1 PTGFRN RCCD1 RRAGA SAXO1 TCF7L2 THADA TOMM40 UNC45A VPS33B VTI1A WFS1 WWP2 ZFP36L2 ZMIZ1

Column: tlcr-14-08-3054-supplementary.pdf-6-Unnamed_2
Genes (66): ADCY5 ANKH APOC1 APOE BPTF C17orf58 CD101 CDC123 CDKAL1 CDKN2A CDKN2B CPEB3 EML2 FTO GIPR H1-3 H1-4 H2AC7 H2AC8 H2BC5 H2BC9 H3C4 H3C6 H3C7 H3C8 H4C4 H4C5 H4C6 H4C7 H4C8 HAUS6 HHEX HNF1B HNF4A IDE IGF2BP2 JADE2 JAZF1 KCNQ1 KIF11 KPNA2 MTNR1B NECTIN2 NFAT5 NOB1 NQO1 NRXN3 NUDT5 PLIN2 PPP2R2C PRC1 PROX1 PTGFRN RCCD1 RRAGA SAXO1 TCF7L2 THADA TOMM40 UNC45A VPS33B VTI1A WFS1 WWP2 ZFP36L2 ZMIZ1

Column: tlcr-14-08-3054-supplementary.pdf-9-Genes
Genes (19): ADCY5 ANK1 CDKN2A CDKN2B GPAT4 H2AC7 KCNQ1 KPNA2 NECTIN2 NOB1 NOTCH2 NQO1 PLIN2 PPP2R2C RRAGA TCF7L2 TOMM40 WFS1 WWP2
